Paper: PMC12158776
Gene lists read by software from the paper's tables and supplementary files (Rummagene). Names were converted to human gene symbols, whatever the organism studied; row order is not kept.

Column: 41586_2025_8885_MOESM3_ESM.xlsx-up_early-Genes
Genes (70): GSTP1, NGLY1, EGFL7, MIF, DDO, SPP2, HEXA, LMNB2, TAPBP, DAO, NFKB2, MVP, GPX3, GCKR, LMAN1, PEX10, EML2, ABCD3, F7, FDFT1, POGLUT2, UBA6, SERPINF2, SOD2, PSMD1, PPP4R1, HMGB1, HACL1, NAT1, RPS6KA3, PXMP4, HKDC1, DIO1, PDF, HSD17B4, SRD5A2, AIFM2, EHHADH, LGALS3BP, PLG, SQSTM1, PLIN3, HABP4, CAPN2, GCK, SERPINF1, NEDD4, C1R, DHODH, CRYM, PECR, CTSD, CHI3L1, PEX11B, PIPOX, ACOT8, GLRX3, GSTK1, ERG28, DECR2, TTR, ACLY, SQLE, SUN1, TKT, ACOT12, TXNRD1, PCM1, MCFD2, INHBE

Column: 41586_2025_8885_MOESM3_ESM.xlsx-up_late-Genes
Genes (243): PDIA5, PPIC, VTN, ERLIN2, FKBP9, C8A, RARRES2, SCCPDH, ALB, APOC3, CYB5R3, CNPY2, PLAA, STAP2, HYOU1, PDIA6, SLC67A1, CHID1, LBR, HP, STX18, GNS, PRADC1, HSPA5, C4B_2, SDF2L1, FGL1, UGT2B4, ENTPD5, ORM1, CNPY3, EOGT, C2, CDNF, SERPINA4, FKBP7, C6, UFSP2, MX2, LRG1, ERO1B, GC, CFH, SERPINA6, EMC6, ERO1A, SERPINA3, HSD17B13, PLIN2, FRMPD2, CACNG6, AMBP, SIGMAR1, MINPP1, SELENOF, APOC2, ODR4, RCN1, NUCB2, POFUT2, SERPING1, DNAJC10, MYDGF, SELENOP, ABHD3, MPST, APOL1, MBL2, APCS, PCSK6, NENF, CTSL, CYP2A6, LMF1, F2, PLCH1, ABHD12, ALG2, APMAP, ESYT1, AGPS, SERPINA5, PTP4A1, PLOD1, C4BPA, ACOX3, PLOD2, ELMOD2, SERPINH1, BAX, PRDX4, PSMB4, CALU, PROS1, TF, CRTAP, HAO1, AGXT, CSTA, LMF2, SERPINA10, GOLGA7, C1RL, C5, CACNA2D1, LONP2, ERLIN1, BCHE, H6PD, SLC37A4, RBP4, PROC, SUMF1, PGRMC2, HACL2, ERAP1, AKR1B10, GGCX, TOR2A, ITIH4, HSD17B2, SUMF2, F12, CES1, MST1, GPC6, SERPINA1, PRKCSH, FKBP2, SIL1, SACM1L, SERPINA7, PEX6, EDEM2, HSP90B1, SERPIND1, PDIA4, ECI2, SLC25A46, ISG15, HPRT1, EDEM3, FGB, UBXN8, GANAB, SEL1L, CPB2, A1BG, AMFR, PLPBP, TYMP, BTD, PEX11G, POFUT1, SESN2, KNG1, ATP2A2, ERP44, P4HB, C9, MESD, C3, ACAA1, F9, PON1, PDIA3, VCP, ATF4, CST3, MPDU1, ACAD11, NAXE, AGT, ACOX2, PAFAH2, PLOD3, MAN2A2, OGG1, ANK3, CANX, DERL1, POGLUT1, TMEM135, TMEM109, STBD1, UGGT1, CFI, SNX25, LRPAP1, MYH11, C8G, MASP2, CAT, ANKEF1, POGLUT3, CLCC1, DDRGK1, PLIN5, CROT, C19orf25, TXNDC5, LGALS1, ABCD1, SERPINA11, GAS2L2, ERP29, CES3, RCN2, SERPINC1, GDPD3, C1S, THY1, CRP, SLC39A11, PYGB, IFT38, DNAJB11, CFB, SELENOS, ORM2, HACD3, CES2, DNAJC3, DHRS1, CKAP4, MALT1, ABHD5, A2M, HRG, FAF2, ITIH1, CALR, PGLYRP2, NBAS, MTTP, P3H1, PPIB, MANF, SCFD1, C4A, COL12A1, ACOX1, CP

Column: 41586_2025_8885_MOESM3_ESM.xlsx-down_early-Genes
Genes (99): SLC38A10, EIF2B3, NDUFS2, STT3A, PCK2, SLC22A7, ABHD6, UGT1A4, NDUFA3, PACSIN3, ASPG, CYP4A11, PON3, COPG1, CAVIN2, SLC2A2, AASS, RAB5A, FTCD, UGT1A3, ARPC5L, RDH5, NDUFB8, ANXA6, ACADSB, TM9SF2, PALM2AKAP2, ABCA6, MAT1A, CXADR, MYO18A, NAGS, STAB1, ACAA2, SORBS1, ACAT1, ST6GAL1, CLINT1, SLC27A3, GNAS, NDUFA13, SLCO1B3, PRODH, GNMT, GALNT2, ARCN1, FBXL20, CLEC4M, PCK1, GLS2, CTH, EPHX1, PAH, CEACAM1, NDUFS3, GCDH, SDC1, RHOA, PLXNB2, ATP11C, RPL7A, UROC1, CPOX, CYP2E1, HDLBP, ASGR1, CYP1A2, ACSM3, ITGA1, TXNRD2, PCDH1, SLC27A2, SPTBN2, GPT2, AHCY, ASGR2, RAB7A, ABCG5, RETREG3, HSD17B6, NSUN7, NHERF2, RNF170, ABCB11, TMEM214, NAAA, NUFIP2, ALDH6A1, SND1, ADH6, SLC27A5, MGAT1, FMO3, TNS3, GAA, GRAMD4, EFHD1, RNF123, BCO2

Column: 41586_2025_8885_MOESM3_ESM.xlsx-down_late-Genes
Genes (68): CA14, RPS14, RPS13, OSGEP, CCT8, PLEKHA7, SEC14L2, NOLC1, ANPEP, CGN, PABPC1, ENO3, H1-10, CGNL1, CUL4A, COPA, ARFGAP2, RPL34, MTHFD1, PTMS, RILP, ADH1B, MACROH2A1, RPL14, MME, OAT, GOLGB1, ABCC2, RRP8, ABCB6, DCXR, ADH1A, CLUH, CEP72, ACBD3, CYP3A4, PABPC4, SORBS2, CCT5, GTF2I, PDXDC1, A1CF, ACSS2, PCYT2, ADH4, WDR33, PDLIM5, TJP1, RBM4, UBA1, RPL6, BRD4, BMP2K, AKR1D1, ACP2, TMEM192, AOX1, FASN, FLOT2, SULT2A1, SUB1, ARL8B, LAMTOR1, SCLY, ALDH1L1, ITPRID2, ABCB4, CREBZF
